Paper: PMC6514434
Gene lists read by software from the paper's tables and supplementary files (Rummagene). Names were converted to human gene symbols, whatever the organism studied; row order is not kept.

Column: fphys-10-00522.nxml--Contracting_Exerkines
Caption: myokines increase considerably during muscle contraction (FGF-21, IL-6, IL-15, irisin and BDNF among others) (**Table 1**)  Principal myokines and exerkines released and regulated during physical activityFGF-21IL-6IL-8IL-15IrisinBDNFANGPTL4LIFFSTL-1VEGFMyostatin
Genes (6): ANGPTL4, BDNF, IL15, IL6, LIF, VEGFA
